Paper: PMC12198046
Source: Rummagene, which extracts columns of genes from supplementary tables. Genes are given as human symbols even where the study used another organism, and not in the table's order.

Column: mmc2.xlsx-Sheet0-Unnamed_1
Genes (41): PLG, MDH1, LRP1, GM2A, ADA, PVALB, LTA4H, CANX, S100A9, CAMK2G, ALB, CTSS, HSPA8, GPX1, PRDX6, GSTP1, ACADL, FABP5, DPEP1, DLD, NPC2, SOD1, ME1, GSTM1, GOT2, CES1, SERPINC1, FABP4, ADIPOQ, VIM, GGT1, TXN, NAXE, PKM, DBI, RGN, MDH2, MIF, FABP1, ARSA, FN1

Column: mmc5.xlsx-Sheet0-Unnamed_0
Genes (285): MME, ACTN1, RIDA, S100A9, HP, AIFM1, APEH, COL12A1, CD5L, P4HB, KRT16, AMY2B, KRT9, TKT, COL6A2, CTSS, HEXB, ALPI, PSMB10, CA3, CLPS, CTSB, PLBD1, XDH, LDHA, TPI1, GPT, PBLD, TFF2, ERP27, KRT5, FLNA, ANXA4, GPI, ACO2, HPX, COL6A5, TTR, MANBA, COL14A1, GPLD1, HLA-DQB1, GLO1, KYAT3, PSMB2, PPP5C, CA2, PSMA5, KLK3, RNASE1, LAMB2, PLAC8, FLNB, THBS1, ENTPD2, ADIPOQ, CLCA1, DPEP1, PSMA2, LAMC1, SERPINB6, MYLK, ARHGDIA, PRSS3, CA4, MFGE8, HSPG2, LXN, SORD, ALB, PM20D1, FN1, PGM5, AHCY, PFN1, NME2, LAMP1, NPEPPS, KRT2, MLEC, FABP5, NPEPL1, BPNT1, CELA2A, PSMB8, LAMB1, MYG1, GATM, CTSC, BKGD, AGA, LDHB, CUZD1, NAGA, AOC3, EEF1A1, VDAC2, FBN1, GDA, AMY2A, CTH, WDR1, REG1A, APOD, CS, GUSB, AKR1B1, KYAT1, FLNC, LAMP2, REG3A, PNLIPRP1, C3, GOT2, TGM2, GRHPR, DNPEP, LAP3, CELA1, VCL, ALDH1L1, VDAC1, SERPINA3, PSMB7, SFN, KRT1, ANXA6, FABP4, H2BC15, ANXA11, CPA1, DPP4, CTSD, FTH1, THOP1, KRT6B, ANXA3, IVD, HSP90AB1, GSTM1, NLN, RETNLB, FTL, PREP, MDH1, PNLIPRP2, GPNMB, DDB1, DSP, SERPINB1, LCP1, BLMH, PVALB, CRELD2, SOD2, MAN1A1, PSMA4, CD82, PDXK, LAMA2, TTN, CPA2, PEPD, PKM, LAMA5, HK1, H2BC26, GP2, ALDH3A2, PGM1, CA1, TXN, GOT1, KRT17, DLD, ALDH2, ANXA2, PSAT1, NID1, KRT13, ANXA5, ALAD, ZG16, MMUT, GPX3, CTRB2, AP1B1, RACK1, ANXA1, LTA4H, GLB1, LAMA4, PRDX2, PCBD1, H2AC20, NID2, CYCS, PSMB1, ENPEP, PSMA3, POSTN, DPP7, GLUD1, ASAH1, GPX1, HSPA5, SERPINA1, DMBT1, TF, LRP1, ARG1, COPB2, ALCAM, CES1, NPC2, TSN, PSMB6, PSMA7, BCAT2, ALDOA, KRT10, PRDX4, COL15A1, COL6A1, PRDX1, PDIA2, ADA, CELA3B, DBT, MUC2, PNP, JCHAIN, SERPINC1, NCSTN, CAMK2D, LGALS3BP, NAALAD2, PDIA6, PSMB3, ANPEP, HAGH, EEF2, ACTB, PDIA4, COL4A1, DDT, HSPA8, PSMA6, GGT1, PGK1, NAXE, SOD1, NME1, ME1, CD63, PNLIP, NPM1, PRSS2, FAH, SELENBP1, ERAP1, ACADL, ADPGK, GSR, SERPINI2, COL4A2, ALDH7A1, MAN2B1, ACE, PRDX6, GGH, ITGB1, CTSH, GSTM5, MANF, PPT1, KRT14, CTSA, PSMB5, TNC, PSMB4, MAN2C1, TALDO1, MDH2, PSMA1
